Paper: PMC7801530
Gene lists read by software from the paper's tables and supplementary files (Rummagene). Names were converted to human gene symbols, whatever the organism studied; row order is not kept.

Column: 41598_2020_Article_79683.nxml--Gene
Caption: Predesigned TaqMan assays for the genes of interest and the endogenous control genes (Table **1**)  Taqman gene expression assays (Thermo Fisher Scientific, MA, USA)IL6CXCL8TNFIL1BIL1RNTGFB1FGF2VEGFAACTA2KRT17HSPA4SERPINH1HIF1aCXCL12LEPRPLP0TBP
Genes (16): TGFB1, SERPINH1, RPLP0, ACTA2, FGF2, VEGFA, TBP, IL1B, TNF, CXCL12, HSPA4, LEP, IL1RN, IL6, CXCL8, KRT17
